Paper: PMC4480358 (part 4 of 5)
Source: Rummagene, which extracts columns of genes from supplementary tables. Genes are given as human symbols even where the study used another organism, and not in the table's order.

Column: pone.0127702.s004.xls-Annotation-Gene_Symbol
Genes (1527): AAK1 ABCA3 ABCB1 ABCB6 ABCB8 ABCC8 ABCG2 ABHD12B ABL1 ACAD8 ACKR1 ACKR3 ACLY ACO1 ACOX2 ACP1 ACSL3 ACSL4 ACSM1 ACSM3 ACTA1 ACTL6A ADAMTS4 ADCY3 ADCY7 ADGRL1 ADGRL2 ADH1B ADH1C AFAP1 AFG2A AGER AGPAT1 AGR2 AHNAK2 AIMP2 AKR1A1 AKT3 ALDH4A1 ALDOC ALG11 ALG8 ALKBH6 ALOX15 AMACR AMD1 AMT ANAPC15 ANAPC5 ANGPT1 ANGPTL2 ANK3 ANKRD12 ANKS1A ANKZF1 ANO9 ANXA2 ANXA3 ANXA8 ANXA8L1 AP1S2 AP3S1 APBB1 APOBEC3C APOBEC3G APOBEC4 APOC1 APOM APRT ARAF ARAP1 ARF1 ARFIP2 ARFRP1 ARHGAP1 ARHGAP8 ARHGEF2 ARHGEF6 ARMC6 ARPC1B ARPC5 ARRDC2 ARSB AS3MT ASAH1 ASB9 ASIC3 ASIC4 ASPA ASPN ASPRV1 ASTE1 ATF2 ATF3 ATF4 ATG12 ATG4A ATG5 ATG9A ATN1 ATP1A2 ATP1B1 ATP2C1 ATP5F1D ATP5MF ATP5MF-PTCD1 ATP6V0E1 ATP6V0E2 ATP7B ATP8A1 ATP8B3 ATRAID ATRNL1 ATXN3 AUH AUP1 AURKA AURKB B3GALT4 B3GNT5 BAG1 BASP1 BCAM BCAR3 BCAS1 BCL11A BCL2 BCL2L12 BCL3 BCLAF3 BCS1L BDNF BHMT BICD1 BLTP2 BLZF1 BMP4 BOLA2 BOLA2B BORCS7 BRD3 BRD3OS BRD7 BSCL2 BSN BTBD18 BTG2 BUD31 BYSL C11orf52 C14orf132 C1QBP C1QTNF3 C2orf72 C6orf47 C7 CA11 CA9 CABLES2 CACNA1C CAD CADM1 CADM3 CADPS CALD1 CALM1 CAMK2G CAMKK2 CAMKMT CAND2 CANX CAPZA2 CASP10 CASP3 CAST CAV1 CBX3 CCDC124 CCDC163 CCDC181 CCDC66 CCK CCL14 CCL15 CCL3 CCL3L1 CCL3L3 CCL4 CCL4L1 CCL4L2 CCN1 CCND1 CCNF CCP110 CCR6 CCT8 CD163 CD2 CD200 CD2AP CD44 CD5 CD69 CD93 CDC40 CDC42BPA CDK11A CDK11B CDK5R1 CDK6 CDK7 CDKN1B CDKN1C CDT1 CELF1 CELF2 CELSR3 CENPO CENPP CENPU CEP15 CEP170 CES1 CFAP57 CFD CFH CGRRF1 CHD1L CHD3 CHGB CHMP5 CHN1 CHN2 CHPF CHST2 CHURC1 CHURC1-FNTB CIMIP2A CIZ1 CKS1B CLDN10 CLDN4 CLDN7 CLDN8 CLIP2 CLIP3 CLK3 CLU CLUL1 CNN3 CNOT7 CNPY2 COASY COCH COL13A1 COL14A1 COL16A1 COL17A1 COL4A1 COL4A2 COL4A5 COL4A6 COL6A1 COL6A2 COL9A2 COLGALT2 COX11 COX4I1 CPD CPM CPSF4 CPZ CRACDL CROT CRY2 CRYAB CRYZL1 CSF2 CSF3 CSK CSNK2B CST1 CSTF1 CTAG1A CTAG1B CTDNEP1 CTDP1 CTNNAL1 CTNND1 CTNND2 CTNS CTXN1 CUEDC2 CX3CR1 CXCL13 CXCR2 CXCR3 CXCR4 CXCR6 CXorf49 CXorf49B CYB561D2 CYB5A CYFIP2 CYLD CYP1B1 CYP24A1 CYP27A1 CYP3A5 CYP3A7 DALRD3 DAPK1 DAXX DAZAP2 DBF4 DBP DCAF6 DCAKD DCBLD2 DCTN2 DDR2 DDT DDTL DEAF1 DENND5A DGKD DHCR24 DHRS7 DHRSX DIAPH1 DLG5 DLGAP1 DMAC2L DMPK DMWD DNAJB5 DNAJB6 DNAJC14 DNAJC2 DNASE1L1 DNM1 DNMT1 DNPH1 DOCK3 DOK1 DONSON DPH1 DPM2 DPT DPYD DQX1 DTNA DTNBP1 DUSP1 DYRK1A DYRK2 DZIP1 E2F6 EBNA1BP2 ECM1 ECM2 EDC3 EDN3 EDRF1 EEF1A1 EEF1G EEF2 EFEMP1 EFEMP2 EFNA1 EFS EGFL8 EGR1 EGR2 EGR3 EIF1B EIF2A EIF2AK1 EIF2B4 EIF4EBP2 EIF5 EIF5B ELAVL2 ELAVL4 ELF3 ELF4 ELK4 ELMO1 ELN ELOA ELP2 ELP5 EMC6 EMC8 EMG1 EMP3 ENC1 ENDOG ENG ENO2 ENOPH1 ENOSF1 ENPP2 EOLA2 EPB41L3 ERAP1 ERBB3 ERCC1 ERG ERI2 ERV3-1 ESR1 ESS2 ETHE1 ETS2 ETV5 EXOSC1 EXTL2 F10 F2RL2 F3 F8 F8A1 F8A2 F8A3 FAAH FABP5 FADS1 FAH FAM107A FAM161A FAM171A1 FAM47E FAM47E-STBD1 FANCL FARSA FASLG FAXDC2 FBP1 FBXL15 FBXL2 FCER1G FCHSD2 FDPS FDX2 FER FEZ1 FGD1 FGF2 FGFBP1 FGFR1 FGFR2 FGFR4 FKBP4 FLRT2 FMNL2 FMO5 FMOD FN1 FNDC9 FNTA FNTB FOS FOSB FOXF2 FOXJ2 FOXRED1 FPGS FPR3 FSCN1 FSTL3 FUT2 FXR2 FXYD1 FXYD5 FXYD7 FYCO1 FYN FZD7 G0S2 GADD45G GALE GALNT3 GALT GART GAS1 GAS2L3 GAS6 GATA2 GATA3 GBP1 GBP2 GCAT GCFC2 GCNA GCNT1 GDF11 GDPD3 GFPT1 GFUS GGN GGTLC2 GJA1 GJB1 GK3 GLA GLB1L GLIPR1 GLRX GLRX3 GLT8D1 GMDS GNAO1 GNAS GNG3 GNG5 GNL3 GOLGA2 GPANK1 GPC1 GPM6A GPR161 GPRC5B GPSM3 GPX1 GPX2 GPX3 GRHL3 GRK2 GRK5 GRM5 GSDME GSTM1 GSTM3 GSTM4 GSTM5 GSTT2 GTF2H2 GTF2H2C GTF2H2C_2 GTSE1 GUCY1A1 GUSB GYG1 GYPE H1-0 H1-2 H2AB1 H2AB3 H2AC11 H2AC12 H2AC13 H2AC14 H2AC15 H2AC20 H2AC21 H2BC11 H2BC12 H2BC13 H2BC14 H2BC15 H2BC21 H2BC5 H3-3A H4C9 HAAO HABP2 HAUS5 HAX1 HCLS1 HDC HDDC2 HDGF HEPH HEXIM1 HIC1 HIGD2A HINT2 HIP1R HIPK1 HLCS HLTF HMG20A HMGCL HMGN4 HNRNPA2B1 HNRNPA3 HNRNPDL HNRNPH2 HNRNPUL2 HOMER2 HOXB13 HOXB2 HPDL HPN HSBP1 HSD17B10 HSD17B8 HSPA2 HSPB2 HSPD1 HSPE1 HTRA2 HYAL1 HYAL3 ICA1 ICAM2 ICAM3 ID1 ID4 IDH1 IER2 IFFO1 IFI16 IFI30 IFITM1 IFITM3 IFRD1 IFRD2 IFT140 IFT27 IGBP1 IGF1 IGF2 IGLL1 IGLL5 IGSF1 IK IL10RA IL10RB IL12RB1 IL18BP IL1B IL1RN IL5RA IL7 IMP4 IMPDH1 IMPDH2 INHA INO80B INPP1 INPP5D INS INS-IGF2 INSR IPO4 IPPK IQCK IQGAP2 IRAK3 IRF3 IRS1 ISG20 ISG20L2 ISLR ITGA1 ITGA3 ITGA5 ITGB1 ITGB1BP2 ITPK1 ITSN1 ITSN2 JADE2 JAG1 JAM3 JARID2 JMJD6 JUN JUNB JUND KANK1 KANK3 KAT8 KAZN KCNH2 KCNIP1 KCNJ8 KCNMB1 KCNN1 KCNS3 KCTD7 KDELR1 KDM5B KDR KHSRP KIAA0513 KIAA1328 KIF13B KLF6 KLHDC3 KLHL2 KLK3 KLLN KNCN KNOP1 KPNA4 KREMEN2 KRR1 KSR1 L2HGDH LAMA2 LAMB1 LAMTOR1 LAMTOR5 LARGE1 LARP1 LDHA LDHB LDLRAD4 LGALS1 LIME1 LIMK2 LIN7C LKAAEAR1 LMO3 LOXL3 LPAR6 LPCAT3 LPIN1 LRBA LRIG1 LRRC15 LRRC23 LRRC45 LRRN4CL LRTOMT LSAMP LSMEM2 LSS LTBP4 LY6G5B LYL1 LYPLA1 LYPLA2 LYRM9 M1AP MAB21L2 MANBA MAP3K8 MAP7 MAPK3 MAPKAPK3 MAPT MARF1 MARK3 MARVELD2 MAST3 MAU2 MAX MB MBD6 MCCC2 MCF2L MCF2L2 MCM3 MCM3AP MDC1 ME1 MEA1 MED19 MED20 MED21 METTL23 METTL25B METTL3 MFSD11 MGAT4B MGST3 MID1 MID2 MIMS2 MKNK1 MLC1 MLX MMACHC MME MMP19 MMP23B MMS19 MNX1 MOB4 MOGS MPC2 MPDU1 MPHOSPH6 MPST MPV17 MR1 MRNIP MROH8 MRPL12 MRPL19 MRPL24 MRPL47 MRPL58 MRPS12 MSMO1 MSX2 MT1B MT1F MT1X MTF2 MTHFD2 MTMR11 MTMR3 MTMR7 MTMR9 MTX2 MUS81 MUTYH MYC MYDGF MYH11 MYL5 MYL6 MYL6B MYO6 MYO7A MYRIP NAT1 NAV3 NBPF11 NCALD NCAM1 NCAPD3 NCBP1 NCK2 NCOR2 NDE1 NDST2 NDUFA2 NDUFA7 NDUFAF1 NDUFAF3 NDUFB10 NDUFB5 NDUFS2 NEK11 NELFA NELL2 NFATC4 NFIX NFKB2 NHERF2 NICN1 NID1 NID2 NIPAL3 NIPSNAP1 NISCH NKX2-2 NLN NLRP3 NME1 NME1-NME2 NME2 NME7 NMT1 NNMT NOC2L NOL7 NOL8 NONO NOP16 NOP2 NOTCH4 NOVA1 NPAS2 NPIPB3 NPR2 NPRL2 NPY NPY5R NR0B2 NR3C1 NR4A1 NR4A2 NRAP NSD2 NTAN1 NTHL1 NTN5 NUAK1 NUDT16 NUDT3 NUDT6 NUMA1 NUP160 NUP210 NUP88 OBSL1 OGN OGT OLFML1 OLFML2A OMD OPRL1 OPTN ORMDL2 OTUD3 OVCA2 P2RX5 P2RY2 P4HTM PA2G4 PAFAH1B3 PAN2 PAPOLA PAQR4 PARM1 PARN PARVA PATZ1 PBRM1 PBX2 PBXIP1 PCBP1 PCDH1 PCDH11X PCDH7 PCDH9 PCSK5 PCSK6 PDAP1 PDE3B PDGFRA PDIA4 PDK3 PDLIM5 PDPN PDXDC1 PDZK1IP1 PEAK1 PEG10 PEG3 PELO PENK PES1 PEX11B PFDN6 PFKM PHB2 PHLPP2 PHOX2B PIK3R2 PITHD1 PITPNB PITX1 PKD1 PKD2 PKM PKMYT1 PKP3 PLA2G2A PLA2G7 PLAAT3 PLAGL1 PLCD4 PLCL1 PLCL2 PLOD2 PLP2 PLPP2 PLPP3 PLS3 PMM2 PMP22 PMPCB PMS2 PNPT1 POGZ POLB POLE POLR1G POLR1H POLR2H POLR2K POM121C POSTN POU2F2 POU6F2 PPEF2 PPM1G PPM1H PPP1R13L PPP1R15A PPP1R3C PPP1R7 PPP2R5D PPT2 PRAC1 PRAC2 PRAME PRDX1 PRDX2 PREPL PRICKLE3 PRIM2 PRIMPOL PRKCB PRKCQ PRKD1 PROS1 PRPF8 PRPSAP1 PRR19 PRR29 PRR5 PRR5-ARHGAP8 PRRT1 PRSS1 PRSS2 PRSS8 PSD PSG11 PSIP1 PSMA1 PSMA5 PSMB4 PSMB6 PSMB7 PSMC3IP PSMD10 PSMD7 PSMD8 PSTPIP1 PTCD1 PTEN PTGDS PTP4A2 PTP4A3 PTPRG PTPRN2 PTRHD1 PWP2 PXMP2 PYCR1 PYGL PYGO2 QRICH1 QRSL1 QSOX1 RAB15 RAB22A RAB2B RABEP1 RAC3 RACK1 RAD17 RALGPS1 RANBP17 RANBP9 RAP1A RARB RARRES1 RAVER1 RB1 RBCK1 RBM34 RBM8A RBP1 RBPMS RCAN2 RCE1 REC8 RECK REV1 REV3L RFC5 RGL1 RGL2 RGL4 RGS1 RGS10 RGS16 RGS19 RHD RHEB RHOA RHOBTB1 RIBC1 RILP RIMBP2 RIOX2 RMDN2 RND1 RNF121 RNF14 RNF169 RNF25 RNF5 ROR2 RPAIN RPF1 RPL10 RPL11 RPL13A RPL18 RPL26 RPL32 RPL36A RPL36A-HNRNPH2 RPL37A RPL6 RPLP1 RPN1 RPN2 RPS10 RPS10-NUDT3 RPS15A RPS17 RPS18 RPS19 RPS2 RPS21 RPS28 RPS29 RPS3A RPS4X RPS8 RPS9 RPSA RPUSD4 RRAGB RRP36 RRP7A RRS1 RSKR RSRP1 RTCB RTEL1 RTN4IP1 RTRAF RUFY3 RUNDC3B RUSC1 RXRB RXYLT1 RYK RYR2 S100A4 S100A7A S100A8 S100A9 S100P S1PR4 SACS SAG SAMD11 SAP18 SARNP SARS2 SAT1 SAT2 SAXO6 SBSPON SCAF1 SCARB2 SCARF1 SCFD1 SCML2 SCN1B SDC3 SDCCAG8 SDF2 SEC22B SEC24B SEC61G SECTM1 SEL1L3 SELENOH SEMA4D SEMA5A SENP1 SEPHS2 SERINC5 SERP1 SERPINA5 SERPINB5 SERPINE1 SERPINE2 SERPINF1 SF1 SF3B4 SFPQ SFRP1 SGCD SGCE SGSM2 SGTB SH3GLB1 SH3YL1 SHBG SHC1 SHPK SIGIRR SIK3 SIM2 SIN3B SIRAL1 SIRT5 SIX5 SLC10A3 SLC11A2 SLC12A2 SLC13A3 SLC16A2 SLC20A2 SLC25A17 SLC25A26 SLC25A4 SLC25A40 SLC25A6 SLC26A2 SLC26A6 SLC29A2 SLC2A4RG SLC2A5 SLC35E2B SLC39A6 SLC39A7 SLC39A8 SLC3A1 SLC43A1 SLC49A3 SLC4A4 SLC4A5 SLC50A1 SLC5A6 SLC61A1 SLC7A1 SLC9A6 SLIT3 SLX1A SLX1B SMAD3 SMAD6 SMAD7 SMAGP SMARCA4 SMARCAD1 SMARCC1 SMARCC2 SMC1A SMG6 SMIM19 SMOX SMPD1 SMURF2 SMYD2 SNRPE SNX17 SNX3 SNX7 SNX9 SON SOX15 SOX4 SOX9 SPAG5 SPAG8 SPART SPCS1 SPCS2 SPEG SPHK2 SPINT2 SPOCK3 SPON1 SPOUT1 SPRY2 SPRYD7 SPTSSA SQSTM1 SRD5A2 SRM SRPRA SRPX SRR SRSF2 SRSF8 SS18 SSPN ST14 ST3GAL1 ST6GAL1 ST6GALNAC2 STAC STAR STAT3 STAT5B STAU2 STBD1 STH STIL STK16 STK36 STK38L STPG1 STT3A STX10 STX12 STX2 STXBP4 SUGP1 SUGP2 SULT1A3 SULT1A4 SULT4A1 SUPT6H SVIL SWI5 SYN1 SYN3 SYNE4 SYT1 SYT11 TAF1 TAF5L TAF9 TAOK3 TAPBP TARP TARS2 TASOR TAX1BP3 TBC1D3B TBL1X TCEA2 TCF12 TCF21 TCL1B TCN2 TCTA TDRD6 TELO2 TERF1 TESK2 TEX36 TFCP2 TFE3 TFPI TFRC TGFB1I1 TGFB2 TGFB3 TGFBR3 THAP12 THBS4 THOC2 THYN1 TIMM10B TIMM44 TIMP1 TIMP3 TLE2 TLL2 TLX2 TM4SF1 TM9SF1 TMCO6 TMED3 TMEM106C TMEM115 TMEM158 TMEM186 TMEM198 TMEM204 TMEM268 TMEM51 TMEM80 TMOD1 TMSB15A TMX2 TNC TNFAIP6 TNFAIP8 TNFRSF14 TNFRSF6B TNFSF10 TNIP1 TNNC2 TNP2 TOB2 TOE1 TOM1 TOM1L1 TOP2B TOP6BL TOR1AIP1 TOX TOX3 TOX4 TP53RK TP63 TPGS2 TPM2 TRA2B TRAF1 TRAF3IP2 TRAF4 TRAF5 TRAK1 TRAPPC10 TRAPPC13 TRIB1 TRIM22 TRIM23 TRIM27 TRIM29 TRIM3 TRO TRPC1 TRPV1 TSBP1 TSC2 TSPAN1 TSPAN6 TSPAN7 TSPAN8 TSPYL4 TSR1 TSR2 TSSK2 TST TSTD2 TTC28 TTLL12 TUBA3D TUBA4A TUBA4B TUBB4B TUFT1 TUSC3 TXNDC9 TXNIP TXNL4A TYMS U2SURP UAP1 UBE2L3 UBL4A UBTD1 UCHL1 UCK2 UGDH ULK2 UNC13B URB2 USO1 USP11 USP12 UTF1 UTP14C VAMP8 VDAC1 VDAC2 VMA22 VPS13A VPS26B VPS37A VPS52 VRK1 VRK2 VWA5A VWF WASF1 WBP1 WBP4 WDR18 WDR46 WDR6 WEE1 WFDC8 WIF1 WNT11 WSB2 WT1 XPO6 XPOT XRRA1 YBX1 YIPF1 ZBED1 ZBTB1 ZBTB18 ZBTB22 ZBTB25 ZBTB46 ZBTB7A ZC2HC1A ZCCHC14 ZDHHC16 ZFAND2B ZFP36 ZFP36L1 ZGLP1 ZGPAT ZIM2 ZKSCAN1 ZMYM3 ZMYND8 ZNF117 ZNF134 ZNF142 ZNF175 ZNF205 ZNF217 ZNF280A ZNF280B ZNF350 ZNF408 ZNF423 ZNF513 ZNF516 ZNF532 ZNF593 ZNF623 ZNF710 ZNF783 ZNF827 ZNF862 ZNF91 ZSWIM8 ZWINT

Column: pone.0127702.s004.xls-Annotation-HGNC_ID
Genes (1530): AAK1 ABCA3 ABCB1 ABCB6 ABCB8 ABCC8 ABCG2 ABHD12B ABL1 ACAD8 ACKR1 ACKR3 ACLY ACO1 ACOX2 ACP1 ACSL3 ACSL4 ACSM1 ACSM3 ACTA1 ACTL6A ADAMTS4 ADCY3 ADCY7 ADGRL1 ADGRL2 ADH1B ADH1C AFAP1 AFG2A AGER AGPAT1 AGR2 AHNAK2 AIMP2 AKR1A1 AKT3 ALDH4A1 ALDOC ALG11 ALG8 ALKBH6 ALOX15 AMACR AMD1 AMT ANAPC15 ANAPC5 ANGPT1 ANGPTL2 ANK3 ANKRD12 ANKS1A ANKZF1 ANO9 ANXA2 ANXA3 ANXA8 ANXA8L1 AP1S2 AP3S1 APBB1 APOBEC3C APOBEC3G APOBEC4 APOC1 APOM APRT ARAF ARAP1 ARF1 ARFIP2 ARFRP1 ARHGAP1 ARHGAP8 ARHGEF2 ARHGEF6 ARMC6 ARPC1B ARPC5 ARRDC2 ARSB AS3MT ASAH1 ASB9 ASIC3 ASIC4 ASPA ASPN ASPRV1 ASTE1 ATF2 ATF3 ATF4 ATG12 ATG4A ATG5 ATG9A ATN1 ATP1A2 ATP1B1 ATP2C1 ATP5F1D ATP5MF ATP5MF-PTCD1 ATP6V0E1 ATP6V0E2 ATP7B ATP8A1 ATP8B3 ATRAID ATRNL1 ATXN3 AUH AUP1 AURKA AURKB B3GALT4 B3GNT5 BAG1 BASP1 BCAM BCAR3 BCAS1 BCL11A BCL2 BCL2L12 BCL3 BCLAF3 BCS1L BDNF BHMT BICD1 BLTP2 BLZF1 BMP4 BOLA2 BOLA2B BORCS7 BRD3 BRD3OS BRD7 BSCL2 BSN BTBD18 BTG2 BUD31 BYSL C11orf52 C14orf132 C1QBP C1QTNF3 C2orf72 C6orf47 C7 CA11 CA9 CABLES2 CACNA1C CAD CADM1 CADM3 CADPS CALD1 CALM1 CAMK2G CAMKK2 CAMKMT CAND2 CANX CAPZA2 CASP10 CASP3 CAST CAV1 CBLIF CBX3 CCDC124 CCDC163 CCDC181 CCDC66 CCK CCL14 CCL15 CCL3 CCL3L1 CCL3L3 CCL4 CCL4L1 CCL4L2 CCN1 CCND1 CCNF CCP110 CCR6 CCT8 CD163 CD2 CD200 CD2AP CD44 CD5 CD69 CD93 CDC40 CDC42BPA CDK11A CDK11B CDK5R1 CDK6 CDK7 CDKN1B CDKN1C CDT1 CELF1 CELF2 CELSR3 CENPO CENPP CENPU CENPX CEP15 CEP170 CES1 CFAP57 CFD CFH CGRRF1 CHD1L CHD3 CHGB CHMP5 CHN1 CHN2 CHPF CHST2 CHURC1 CHURC1-FNTB CIMIP2A CIZ1 CKS1B CLDN10 CLDN4 CLDN7 CLDN8 CLIP2 CLIP3 CLK3 CLU CLUL1 CNN3 CNOT7 CNPY2 COASY COCH COL13A1 COL14A1 COL16A1 COL17A1 COL4A1 COL4A2 COL4A5 COL4A6 COL6A1 COL6A2 COL9A2 COLGALT2 COX11 COX4I1 CPD CPM CPSF4 CPZ CRACDL CROT CRY2 CRYAB CRYBG1 CRYZL1 CSF2 CSF3 CSK CSNK2B CST1 CSTF1 CTAG1A CTAG1B CTDNEP1 CTDP1 CTNNAL1 CTNND1 CTNND2 CTNS CTXN1 CUEDC2 CX3CR1 CXCL13 CXCR2 CXCR3 CXCR4 CXCR6 CXorf49 CXorf49B CYB561D2 CYB5A CYFIP2 CYLD CYP1B1 CYP24A1 CYP27A1 CYP3A5 CYP3A7 DALRD3 DAPK1 DAXX DAZAP2 DBF4 DBP DCAF6 DCAKD DCBLD2 DCTN2 DDR2 DDT DDTL DEAF1 DENND5A DGKD DHCR24 DHRS7 DHRSX DIAPH1 DLG5 DLGAP1 DMAC2L DMPK DMWD DNAJB5 DNAJB6 DNAJC14 DNAJC2 DNASE1L1 DNM1 DNMT1 DNPH1 DOCK3 DOK1 DONSON DPH1 DPM2 DPT DPYD DQX1 DTNA DTNBP1 DUSP1 DYRK1A DYRK2 DZIP1 E2F6 EBNA1BP2 ECM1 ECM2 EDC3 EDN3 EDRF1 EEF1A1 EEF1G EEF2 EFEMP1 EFEMP2 EFNA1 EFS EGFL8 EGR1 EGR2 EGR3 EIF1B EIF2A EIF2AK1 EIF2B4 EIF4EBP2 EIF5 EIF5B ELAVL2 ELAVL4 ELF3 ELF4 ELK4 ELMO1 ELN ELOA ELP2 ELP5 EMC6 EMC8 EMG1 EMP3 ENC1 ENDOG ENG ENO2 ENOPH1 ENOSF1 ENPP2 EOLA2 EPB41L3 ERAP1 ERBB3 ERCC1 ERG ERI2 ERV3-1 ESR1 ESS2 ETHE1 ETS2 ETV5 EXOSC1 EXTL2 F10 F2RL2 F3 F8 F8A1 F8A2 F8A3 FAAH FABP5 FADS1 FAH FAM107A FAM161A FAM171A1 FAM47E FAM47E-STBD1 FANCL FARSA FASLG FAXDC2 FBP1 FBXL15 FBXL2 FCER1G FCHSD2 FDPS FDX2 FER FEZ1 FGD1 FGF2 FGFBP1 FGFR1 FGFR2 FGFR4 FKBP4 FLRT2 FMNL2 FMO5 FMOD FN1 FNDC9 FNTA FNTB FOS FOSB FOXF2 FOXJ2 FOXRED1 FPGS FPR3 FSCN1 FSTL3 FUT2 FXR2 FXYD1 FXYD5 FXYD7 FYCO1 FYN FZD7 G0S2 GADD45G GALE GALNT3 GALT GART GAS1 GAS2L3 GAS6 GATA2 GATA3 GBP1 GBP2 GCAT GCFC2 GCNA GCNT1 GDF11 GDPD3 GFPT1 GFUS GGN GGTLC2 GJA1 GJB1 GK3 GLA GLB1L GLIPR1 GLRX GLRX3 GLT8D1 GMDS GNAO1 GNAS GNG3 GNG5 GNL3 GOLGA2 GPANK1 GPC1 GPM6A GPR161 GPRC5B GPSM3 GPX1 GPX2 GPX3 GRHL3 GRK2 GRK5 GRM5 GSDME GSTM1 GSTM3 GSTM4 GSTM5 GSTT2 GTF2H2 GTF2H2C GTF2H2C_2 GTSE1 GUCY1A1 GUSB GYG1 GYPE H1-0 H1-2 H2AB1 H2AB3 H2AC11 H2AC12 H2AC13 H2AC14 H2AC15 H2AC20 H2AC21 H2BC11 H2BC12 H2BC13 H2BC14 H2BC15 H2BC21 H2BC5 H3-3A H4C9 HAAO HABP2 HAUS5 HAX1 HCLS1 HDC HDDC2 HDGF HEPH HEXIM1 HIC1 HIGD2A HINT2 HIP1R HIPK1 HLCS HLTF HMG20A HMGCL HMGN4 HNRNPA2B1 HNRNPA3 HNRNPDL HNRNPH2 HNRNPUL2 HOMER2 HOXB13 HOXB2 HPDL HPN HSBP1 HSD17B10 HSD17B8 HSPA2 HSPB2 HSPD1 HSPE1 HTRA2 HYAL1 HYAL3 ICA1 ICAM2 ICAM3 ID1 ID4 IDH1 IER2 IFFO1 IFI16 IFI30 IFITM1 IFITM3 IFRD1 IFRD2 IFT140 IFT27 IGBP1 IGF1 IGF2 IGLL1 IGLL5 IGSF1 IK IL10RA IL10RB IL12RB1 IL18BP IL1B IL1RN IL5RA IL7 IMP4 IMPDH1 IMPDH2 INHA INO80B INPP1 INPP5D INS INS-IGF2 INSR IPO4 IPPK IQCK IQGAP2 IRAK3 IRF3 IRS1 ISG20 ISG20L2 ISLR ITGA1 ITGA3 ITGA5 ITGB1 ITGB1BP2 ITPK1 ITSN1 ITSN2 JADE2 JAG1 JAM3 JARID2 JMJD6 JUN JUNB JUND KANK1 KANK3 KAT8 KAZN KCNH2 KCNIP1 KCNJ8 KCNMB1 KCNN1 KCNS3 KCTD7 KDELR1 KDM5B KDR KHSRP KIAA0513 KIAA1328 KIF13B KLF6 KLHDC3 KLHL2 KLK3 KLLN KNCN KNOP1 KPNA4 KREMEN2 KRR1 KSR1 L2HGDH LAMA2 LAMB1 LAMTOR1 LAMTOR5 LARGE1 LARP1 LDHA LDHB LDLRAD4 LGALS1 LIME1 LIMK2 LIN7C LKAAEAR1 LMO3 LOXL3 LPAR6 LPCAT3 LPIN1 LRBA LRIG1 LRRC15 LRRC23 LRRC45 LRRN4CL LRTOMT LSAMP LSMEM2 LSS LTBP4 LY6G5B LYL1 LYPLA1 LYPLA2 LYRM9 M1AP MAB21L2 MANBA MAP3K8 MAP7 MAPK3 MAPKAPK3 MAPT MARF1 MARK3 MARVELD2 MAST3 MAU2 MAX MB MBD6 MCCC2 MCF2L MCF2L2 MCM3 MCM3AP MDC1 ME1 MEA1 MED19 MED20 MED21 METTL23 METTL25B METTL3 MFSD11 MGAT4B MGST3 MID1 MID2 MIMS2 MKNK1 MLC1 MLX MMACHC MME MMP19 MMP23B MMS19 MNX1 MOB4 MOGS MPC2 MPDU1 MPHOSPH6 MPST MPV17 MR1 MRNIP MROH8 MRPL12 MRPL19 MRPL24 MRPL47 MRPL58 MRPS12 MSMO1 MSX2 MT1B MT1F MT1X MTF2 MTHFD2 MTMR11 MTMR3 MTMR7 MTMR9 MTX2 MUS81 MUTYH MYC MYDGF MYH11 MYL5 MYL6 MYL6B MYO6 MYO7A MYRIP NAA80 NAT1 NAV3 NBPF11 NCALD NCAM1 NCAPD3 NCBP1 NCK2 NCOR2 NDE1 NDST2 NDUFA2 NDUFA7 NDUFAF1 NDUFAF3 NDUFB10 NDUFB5 NDUFS2 NEK11 NELFA NELL2 NFATC4 NFIX NFKB2 NHERF2 NICN1 NID1 NID2 NIPAL3 NIPSNAP1 NISCH NKX2-2 NLN NLRP3 NME1 NME1-NME2 NME2 NME7 NMT1 NNMT NOC2L NOL7 NOL8 NONO NOP16 NOP2 NOTCH4 NOVA1 NPAS2 NPIPB3 NPR2 NPRL2 NPY NPY5R NR0B2 NR3C1 NR4A1 NR4A2 NRAP NSD2 NTAN1 NTHL1 NTN5 NUAK1 NUDT16 NUDT3 NUDT6 NUMA1 NUP160 NUP210 NUP88 OBSL1 OGN OGT OLFML1 OLFML2A OMD OPRL1 OPTN ORMDL2 OTUD3 OVCA2 P2RX5 P2RY2 P4HTM PA2G4 PAFAH1B3 PAN2 PAPOLA PAQR4 PARM1 PARN PARVA PATZ1 PBRM1 PBX2 PBXIP1 PCBP1 PCDH1 PCDH11X PCDH7 PCDH9 PCSK5 PCSK6 PDAP1 PDE3B PDGFRA PDIA4 PDK3 PDLIM5 PDPN PDXDC1 PDZK1IP1 PEAK1 PEG10 PEG3 PELO PENK PES1 PEX11B PFDN6 PFKM PHB2 PHLPP2 PHOX2B PIK3R2 PITHD1 PITPNB PITX1 PKD1 PKD2 PKM PKMYT1 PKP3 PLA2G2A PLA2G7 PLAAT3 PLAGL1 PLCD4 PLCL1 PLCL2 PLOD2 PLP2 PLPP2 PLPP3 PLS3 PMM2 PMP22 PMPCB PMS2 PNPT1 POGZ POLB POLE POLR1G POLR1H POLR2H POLR2K POM121C POSTN POU2F2 POU6F2 PPEF2 PPM1G PPM1H PPP1R13L PPP1R15A PPP1R3C PPP1R7 PPP2R5D PPT2 PRAC1 PRAC2 PRAME PRDX1 PRDX2 PREPL PRICKLE3 PRIM2 PRIMPOL PRKCB PRKCQ PRKD1 PROS1 PRPF8 PRPSAP1 PRR19 PRR29 PRR5 PRR5-ARHGAP8 PRRT1 PRSS1 PRSS2 PRSS8 PSD PSG11 PSIP1 PSMA1 PSMA5 PSMB4 PSMB6 PSMB7 PSMC3IP PSMD10 PSMD7 PSMD8 PSTPIP1 PTCD1 PTEN PTGDS PTP4A2 PTP4A3 PTPRG PTPRN2 PTRHD1 PWP2 PXMP2 PYCR1 PYGL PYGO2 QRICH1 QRSL1 QSOX1 RAB15 RAB22A RAB2B RABEP1 RAC3 RACK1 RAD17 RALGPS1 RANBP17 RANBP9 RAP1A RARB RARRES1 RAVER1 RB1 RBCK1 RBM34 RBM8A RBP1 RBPMS RCAN2 RCE1 REC8 RECK REV1 REV3L RFC5 RGL1 RGL2 RGL4 RGS1 RGS10 RGS16 RGS19 RHD RHEB RHOA RHOBTB1 RIBC1 RILP RIMBP2 RIOX2 RMDN2 RND1 RNF121 RNF14 RNF169 RNF25 RNF5 ROR2 RPAIN RPF1 RPL10 RPL11 RPL13A RPL18 RPL26 RPL32 RPL36A RPL36A-HNRNPH2 RPL37A RPL6 RPLP1 RPN1 RPN2 RPS10 RPS10-NUDT3 RPS15A RPS17 RPS18 RPS19 RPS2 RPS21 RPS28 RPS29 RPS3A RPS4X RPS8 RPS9 RPSA RPUSD4 RRAGB RRP36 RRP7A RRS1 RSRP1 RTCB RTEL1 RTN4IP1 RTRAF RUFY3 RUNDC3B RUSC1 RXRB RXYLT1 RYK RYR2 S100A4 S100A7A S100A8 S100A9 S100P S1PR4 SACS SAG SAMD11 SAP18 SARNP SARS2 SAT1 SAT2 SAXO6 SBSPON SCAF1 SCARB2 SCARF1 SCFD1 SCML2 SCN1B SDC3 SDCCAG8 SDF2 SEC22B SEC24B SEC61G SECTM1 SEL1L3 SELENOH SEMA4D SEMA5A SENP1 SEPHS2 SERINC5 SERP1 SERPINA5 SERPINB5 SERPINE1 SERPINE2 SERPINF1 SF1 SF3B4 SFPQ SFRP1 SGCD SGCE SGSM2 SGTB SH3GLB1 SH3YL1 SHBG SHC1 SHPK SIGIRR SIK3 SIM2 SIN3B SIRAL1 SIRT5 SIX5 SLC10A3 SLC11A2 SLC12A2 SLC13A3 SLC16A2 SLC20A2 SLC25A17 SLC25A26 SLC25A4 SLC25A40 SLC25A6 SLC26A2 SLC26A6 SLC29A2 SLC2A4RG SLC2A5 SLC35E2B SLC39A6 SLC39A7 SLC39A8 SLC3A1 SLC43A1 SLC49A3 SLC4A4 SLC4A5 SLC50A1 SLC5A6 SLC61A1 SLC7A1 SLC9A6 SLIT3 SLX1A SLX1B SMAD3 SMAD6 SMAD7 SMAGP SMARCA4 SMARCAD1 SMARCC1 SMARCC2 SMC1A SMG6 SMIM19 SMOX SMPD1 SMURF2 SMYD2 SNRPE SNX17 SNX3 SNX7 SNX9 SON SOX15 SOX4 SOX9 SPAG5 SPAG8 SPART SPCS1 SPCS2 SPEG SPHK2 SPINT2 SPOCK3 SPON1 SPOUT1 SPRY2 SPRYD7 SPTSSA SQSTM1 SRD5A2 SRM SRPRA SRPX SRR SRSF2 SRSF8 SS18 SSPN ST14 ST3GAL1 ST6GAL1 ST6GALNAC2 STAC STAR STAT3 STAT5B STAU2 STBD1 STH STIL STK16 STK36 STK38L STPG1 STT3A STX10 STX12 STX2 STXBP4 SUGP1 SUGP2 SULT1A3 SULT1A4 SULT4A1 SUPT6H SVIL SWI5 SYN1 SYN3 SYNE4 SYT1 SYT11 TAF1 TAF5L TAF9 TAFAZZIN TAOK3 TAPBP TARS2 TASOR TAX1BP3 TBC1D3B TBL1X TCEA2 TCF12 TCF21 TCL1B TCN2 TCTA TDRD6 TELO2 TERF1 TESK2 TEX36 TFCP2 TFE3 TFPI TFRC TGFB1I1 TGFB2 TGFB3 TGFBR3 THAP12 THBS4 THOC2 THYN1 TIMM10B TIMM44 TIMP1 TIMP3 TLE2 TLL2 TLX2 TM4SF1 TM9SF1 TMCO6 TMED3 TMEM106C TMEM115 TMEM158 TMEM186 TMEM198 TMEM204 TMEM268 TMEM51 TMEM80 TMOD1 TMSB15A TMX2 TNC TNFAIP6 TNFAIP8 TNFRSF14 TNFRSF6B TNFSF10 TNIP1 TNNC2 TNP2 TOB2 TOE1 TOM1 TOM1L1 TOP2B TOP6BL TOR1AIP1 TOX TOX3 TOX4 TP53RK TP63 TPGS2 TPM2 TRA2B TRAF1 TRAF3IP2 TRAF4 TRAF5 TRAK1 TRAPPC10 TRAPPC13 TRIB1 TRIM22 TRIM23 TRIM27 TRIM29 TRIM3 TRO TRPC1 TRPV1 TSBP1 TSC2 TSPAN1 TSPAN6 TSPAN7 TSPAN8 TSPYL4 TSR1 TSR2 TSSK2 TST TSTD2 TTC28 TTLL12 TUBA3D TUBA4A TUBA4B TUBB4B TUFT1 TUSC3 TXNDC9 TXNIP TXNL4A TYMS U2SURP UAP1 UBE2L3 UBL4A UBTD1 UCHL1 UCK2 UGDH ULK2 UNC13B URB2 USO1 USP11 USP12 UTF1 UTP14C VAMP8 VDAC1 VDAC2 VMA22 VPS13A VPS26B VPS37A VPS52 VRK1 VRK2 VWA5A VWF WASF1 WBP1 WBP4 WDR18 WDR46 WDR6 WEE1 WFDC8 WIF1 WNT11 WSB2 WT1 XPO6 XPOT XRRA1 YBX1 YIPF1 ZBED1 ZBTB1 ZBTB18 ZBTB22 ZBTB25 ZBTB46 ZBTB7A ZC2HC1A ZCCHC14 ZDHHC16 ZFAND2B ZFP36 ZFP36L1 ZGLP1 ZGPAT ZIM2 ZKSCAN1 ZMYM3 ZMYND8 ZNF117 ZNF134 ZNF142 ZNF175 ZNF205 ZNF217 ZNF280A ZNF280B ZNF350 ZNF408 ZNF423 ZNF513 ZNF516 ZNF532 ZNF593 ZNF623 ZNF710 ZNF783 ZNF827 ZNF862 ZNF91 ZSWIM8 ZWINT

Column: pone.0127702.s006.xls-RankProdResultSummary-RankProd_result_with_100_permutations; pone.0127702.s006.xls-RankProdResultSummary-RankProd_result_with_1000_permutations
Caption: 1883 genes from the combined dataset (the list of genes can be found in **S6 Table**)  RankProd Result.The list of RankProd resulted genes with related rank, pfp and p-value.(XLS)  Click here for additional data file
Genes (919): ABCA2 ACAA1 ACACA ACADSB ACP2 ACSL1 ACSL3 ACSM3 ACTG2 ACTL6A ADAR ADNP AGFG2 AGR2 AGTR1 AHCY AHNAK AHSA1 AIMP2 ALCAM ALDH3B2 ALDH5A1 ALDH6A1 ALG8 ALOX15B AMD1 ANAPC5 ANK3 ANXA5 AP2B1 AP2S1 APEX1 APLP2 APOC1 APOD APOE APP APRT ARF1 ARF4 ARFIP2 ARG2 ARHGDIA ARID5B ARL6IP1 ARPC2 ARPC3 ASAH1 ASTN2 ATF3 ATF4 ATP11B ATP2C1 ATP5F1C ATP5MC3 ATP5ME ATP5MF ATP5MJ ATP5PD ATP6AP1 ATP6V0B ATP6V0C ATP6V0E1 ATP6V1G1 ATP7B ATP8A1 ATP8A2 ATXN10 AUH AURKA B2M BACH1 BAIAP2 BAMBI BASP1 BAZ1A BCAM BCAP31 BCAS1 BCAT2 BCLAF1 BDH1 BGN BICD1 BIK BLNK BLTP2 BOLA2 BPTF BRD3 BSG BTF3 BTG2 BUB3 BUD31 C2 C2orf72 C5orf15 CACNA1D CADM1 CALR CAMKK2 CANX CAPNS1 CAPZA1 CBR3 CBS CBX3 CCL15 CCL2 CCL3 CCN1 CCN2 CCND1 CCNG2 CCNO CCT2 CCT5 CCT8 CD27 CD2AP CD3D CD46 CD47 CD9 CDC50B CDK1 CDK19 CDK7 CDS1 CEBPB CEBPD CELF2 CFB CHGA CHN2 CIB1 CITED2 CKS2 CLDN3 CLDN4 CLDN7 CLDN8 CLIC1 CLSTN1 CNBP CNIH1 CNPY2 COASY COBL COBLL1 COL3A1 COL9A2 COMP COMT COPA COPB1 COPB2 COPE CORO2A COX17 COX5A COX5B COX6A1 COX6B1 COX7A2 COX7A2L COX7B COX7C CPD CPE CPT1B CREB3L1 CREB3L2 CRISP3 CRYM CSNK1A1 CSTB CTBP1 CTNNA1 CTNNB1 CTSD CTSH CTTN CXADR CXCL2 CXCL9 CYB561 CYB5A CYCS CYFIP1 CYFIP2 CYP1B1 CYP2J2 CYTH1 DAAM1 DAD1 DAG1 DAZAP2 DBI DDC DDOST DDT DDX17 DDX5 DEAF1 DECR1 DEGS1 DGKD DHCR24 DHRS3 DHRS7 DIO2 DMXL1 DNAJA1 DNPH1 DOCK4 DOP1B DPP4 DPT DSC2 DTNB DUSP1 DUSP5 DUT DYNLL1 DYNLT1 EBNA1BP2 ECH1 ECHS1 ECI1 EDRF1 EEF1A1 EEF1A2 EEF1D EEF1E1 EEF1G EEF2 EFNA1 EFNB2 EGR2 EGR3 EIF2AK2 EIF2B4 EIF3B EIF3E EIF3F EIF3G EIF3H EIF3I EIF3K EIF3M EIF4A1 EIF4A2 EIF4B EIF4G1 EIF4H ELF3 ELOB ENC1 ENDOD1 ENO1 ENSA ENTPD5 ENTPD6 ENTREP1 EPCAM EPOR EPS15 ERBB3 ERG ERGIC3 ERP29 ETFA ETFB EZH2 EZR F2R F3 F5 FAAH FABP5 FAM120A FAM171A1 FAP FASN FAT1 FAU FBL FBP1 FBXO9 FDPS FH FKBP1A FKBP2 FKBP4 FLNA FLNB FMO5 FMOD FNBP1L FNTA FOS FOXA1 FTL FUCA1 G3BP2 GAA GABARAP GABARAPL2 GABRB3 GADD45B GADD45G GAL GALNT1 GALNT3 GANAB GART GCNT1 GCSH GDF15 GDI2 GEM GFPT1 GFUS GGCT GHR GJB1 GLB1L2 GLOD4 GLT8D1 GMDS GNAI1 GNAS GNB1 GNE GNG5 GOLGA2 GORASP2 GOSR1 GOT2 GPI GPNMB GPX1 GPX4 GRHPR GRSF1 GSAP GSTT1 GSTZ1 GUCY1A1 GULP1 GUSB H1-0 H1-10 H1-2 H2AC6 H2AC8 H2BC13 H2BC21 H2BC5 H3C4 HACD2 HDAC1 HDAC2 HEBP2 HECTD4 HERPUD1 HES1 HGD HINT1 HLA-A HLA-DPA1 HLA-DPB1 HLA-DRA HLA-G HMGCS2 HMGN2 HNRNPA1 HNRNPA3 HNRNPC HNRNPH1 HOMER2 HOXB13 HOXC6 HPN HSBP1 HSD17B4 HSP90B1 HSPA1A HSPA8 HSPA9 HSPB2 IARS1 IARS2 ICA1 ICAM3 IDH2 IER2 IFI30 IFNGR1 IFNGR2 IFRD1 IGBP1 IGFBP2 IGFBP5 IL10RB IL1R1 IL6 IMPDH1 IMPDH2 ING1 INHBB IQGAP2 IRAK1 ISG20 ITM2B ITPR3 JCHAIN JTB JUN JUNB JUND KARS1 KBTBD11 KCNN4 KCNS3 KDELR1 KDELR2 KHDRBS3 KIF22 KLF6 KLK11 KLK2 KLK3 KRT18 KRT19 KRT8 KRT85 LAIR2 LAMP1 LAMP2 LAMTOR5 LARP4B LCN2 LDHA LDLR LFNG LGMN LITAF LPAR4 LPCAT1 LPCAT3 LRBA LRIG1 LRPAP1 LRRFIP1 LTBR LTF LTN1 LUC7L3 LYPLA1 LYSET LYZ MACIR MAEA MAFF MAGED2 MALT1 MAOA MAP2K6 MAP3K5 MAP7 MAPK6 MARCKS MARCKSL1 MB MBOAT2 MCCC2 MCF2L MCL1 MDH1 MGST2 MIA3 MICAL2 MINAR1 MIOS MLEC MMP7 MMP9 MNX1 MOAP1 MOGS MORF4L2 MPI MPST MRPL12 MRPL23 MRPL3 MRPL40 MSH2 MSMB MTDH MTHFD2 MTMR3 MYDGF MYEF2 MYL12B MYO6 NAAA NACA NALF2 NAP1L1 NCALD NCAPD3 NCOA4 NDRG1 NDUFA1 NDUFA2 NDUFA7 NDUFAB1 NDUFB1 NDUFC1 NDUFS8 NECTIN2 NEDD4L NEFH NET1 NF2 NFIL3 NFKBIA NFYA NHP2 NKX3-1 NME3 NME4 NNMT NOC2L NOLC1 NONO NPM1 NPY NR4A2 NREP NRIP1 NSF NUCB2 NUMA1 NUP210 NUPR1 OAZ1 OGT OLFM4 ONECUT2 P2RX4 P4HB PABPC1 PABPC4 PAICS PAN2 PAPSS1 PATZ1 PCBD1 PCBP2 PCCB PCLAF PCP4 PCSK6 PDCD6 PDE3B PDE4B PDE9A PDIA3 PDIA4 PDIA5 PDIA6 PDLIM5 PDXDC1 PDXK PDZK1IP1 PEBP1 PEX7 PFDN5 PGC PGD PGK1 PHB2 PHF8 PHKB PICALM PIEZO1 PIKFYVE PIN1 PKP1 PLA2G2A PLA2G7 PLEKHB2 PLXNB2 POLB POLD2 POLR1F POLR2H POSTN PPIA PPM1H PPP1CA PPP1CC PPP1R13B PPP1R15A PPP2R1A PPP3CA PRDX1 PRDX2 PRDX3 PRDX4 PRDX6 PRKCD PRKCSH PRR4 PRSS8 PSAP PSCA PSMA2 PSMA3 PSMA4 PSMA6 PSMB1 PSMB3 PSMB5 PSMB7 PSMC5 PSMD11 PSMD3 PSMD8 PSME2 PSPH PTBP1 PTGES3 PTOV1 PTP4A3 PTPRF PTPRK PTPRN2 PTPRT PTS PTTG1IP RAB11A RAB1A RAB3B RABGGTB RACK1 RAD21 RALBP1 RALGAPA1 RAMP1 RAN RBM3 RBM39 RBM4 RBMX RDH11 REPS2 RERE RETREG3 RFK RGL2 RGS1 RGS10 RIMS1 RIN2 RLN1 RLN2 RNF41 RNF44 RORC RPL10 RPL10A RPL11 RPL13 RPL14 RPL18 RPL22 RPL27 RPL27A RPL28 RPL3 RPL30 RPL31 RPL34 RPL35 RPL36A RPL36AL RPL5 RPL6 RPL9 RPN1 RPN2 RPS10 RPS12 RPS13 RPS14 RPS15A RPS16 RPS19 RPS21 RPS23 RPS24 RPS27A RPS29 RPS3 RPS4Y1 RPS5 RPS6 RPS7 RPS8 RPS9 RSRP1 RTN1 RTN4 SAP18 SAT1 SC5D SCCPDH SCGN SCP2 SDCBP SEC11A SEC16A SEC61B SEC61G SEL1L3 SELE SEMG1 SERP1 SERPINA3 SERPINI1 SET SFN SFPQ SFRP1 SFRP4 SIM2 SIX1 SLC11A2 SLC12A2 SLC13A3 SLC25A3 SLC25A5 SLC25A6 SLC26A2 SLC26A4 SLC30A9 SLC35A1 SLC35A3 SLC39A6 SLC39A7 SLC43A1 SLC4A4 SLC5A1 SLC7A1 SMARCA4 SMS SND1 SNRNP200 SNRNP70 SNRPA SNRPB SNRPD2 SNRPE SNRPF SOCS2 SOD1 SON SORD SORL1 SOX4 SOX9 SPINT1 SPINT2 SPOCK1 SPOP SPTBN2 SPTLC1 SRM SRP14 SRP19 SRP54 SRP9 SRSF1 SRSF11 SRSF2 SRSF3 SRSF9 SSR2 SSR4 ST14 ST6GAL1 STARD7 STEAP1 STIL STK39 STT3A SUB1 SUMO2 SYPL1 SYT17 TACSTD2 TAF1 TAF10 TAF7 TALDO1 TAOK3 TAPBP TARBP1 TARP TARS1 TAX1BP1 TBC1D8 TBCA TDO2 TFAP2A TFF1 TFF3 TGIF1 TGM2 TGM4 THBS4 TIA1 TIAL1 TIPARP TKT TLK1 TM4SF1 TM7SF2 TM9SF2 TMBIM6 TMED10 TMED2 TMED3 TMED5 TMED9 TMEM106C TMEM123 TMEM268 TMEM59 TMEM87A TMEM97 TMF1 TMPRSS2 TMSB10 TNFSF10 TOMM70 TP53I11 TPM1 TRA2B TRAF4 TRAP1 TRIB1 TRIM14 TRPV6 TSC22D1 TSPAN1 TSPAN8 TTC3 TTC39A TTK TUBB2A TUBB4B TUG1 TUSC3 TWIST1 TXNL4A U2AF1 UAP1 UBA1 UBA2 UBE2C UBE2E3 UBE2J1 UBXN4 UCK2 UGCG UGDH UGT2B4 UGT2B7 UQCR11 UQCRB UQCRC1 UQCRQ USP22 USP33 VAMP8 VBP1 VEGFA VIM VIPR1 WDR43 WSB1 WSB2 WWC1 XBP1 XPO1 XPOT YBX3 YIF1A YIPF1 YIPF3 YWHAE YWHAQ YWHAZ ZBTB18 ZFP36 ZFP36L2 ZMYM2 ZNF146 ZNF165 ZNF217 ZNF428 ZNF473
